Paper: PMC3378896
Source: Rummagene, which extracts columns of genes from supplementary tables. Genes are given as human symbols even where the study used another organism, and not in the table's order.

Column: supp_gks061_nar-02705-met-k-2011-File008.xls-Suppl_Table_S1-Unnamed_1
Caption: Supplementary Data
Genes (169): ABCB4 ABCD1 ADA ADAMTS13 ALDOB ALG3 APOB AR ATM ATP7A ATR ATRX B2M BRCA1 BTK BTNL2 C3 CAV3 CCN6 CD40LG CDH1 CDH23 CDKN2A CFTR CHRNE CLN6 COL11A2 COL1A1 COL1A2 COL2A1 COL3A1 COL4A5 COL5A1 COL6A1 COL7A1 COLQ CSHL1 CTNS CUL4B CYBA CYP19A1 CYP27A1 DBT DIAPH1 DMD DPYD DYSF ECM1 EDA ELANE ENG EP300 EPB41 EVC F5 F7 F9 FAH FANCA FANCD2 FANCG FBN1 FGA FGB FGFR2 FLNA FRAS1 GAA GALC GALT GBA1 GCK GH1 GH2 GHR GLA GNAT2 GUSB HADHB HBA1 HBA2 HBB HCN2 HEXA HEXB HLA-A HMBS HMGCL HPRT1 HSD11B2 HSPG2 HYCC1 IDS INS INSR IRF5 ITGA2B ITGB2 ITGB3 JAK3 KRIT1 KRT5 L1CAM LAMB3 LDLR LDLRAP1 LMNA LPA LPL MAN2B1 MCCC2 MCFD2 MCOLN1 MECP2 MLH1 MMUT MSH2 MUTYH MVK NCF2 NF1 NF2 NR3C2 OAT PCCB PDHA1 PDHX PFKM PGK1 PKD1 PKD2 PKLR PLEKHM1 PLP1 PRDM1 PRKAR1A PROS1 PSEN1 PTEN PTH1R PYGM RB1 RHCE RPGR RUNX1 SBDS SCN5A SERPINA1 SERPINF2 SGCB SIL1 SLC12A3 SLC35A1 SMARCB1 SOST SPTA1 TCIRG1 TCN2 TP53 TSC2 UGT1A1 VDR VHL WAS WFS1 WT1 XPA XPC ZDHHC9
